Paper: PMC5767742
Gene lists read by software from the paper's tables and supplementary files (Rummagene). Names were converted to human gene symbols, whatever the organism studied; row order is not kept.

Column: ECI-48-na-s001.docx-0-Cytokine; ECI-48-na-s001.docx-1-Cytokine
Caption: population being referred to this local hospital. The inclusion process is summarized in Data **S1**  Click here for additional data file
Genes (9): IL1RN, IL13, SFXN1, TNF, IL6, CXCL10, IL7, IL9, IL10
